Paper: PMC2629477
Source: Rummagene, which extracts columns of genes from supplementary tables. Genes are given as human symbols even where the study used another organism, and not in the table's order.

Column: 1471-2156-9-92.nxml--Gene_symbolc
Caption: been validated. Some CN-variable genes have been shown to be correlated with diseases (Table **2**)  Genes in the copy number-variable regions (CNVRs) are associated with disease and disease susceptibilityALDH4A1MRT4PAX7EGLN1GNPATCOLQGP9RHOBCHESPINK5CD36PRSS1SHHDLC1BAATADAMTS13CELCOL5A1DBHSURF1CHATERCC6OATCACNA1CKCNA1ABCC9GYS2KCNJ8LDHBSACSSGCGLITAFACTG1ASPSCR1FSCN2GAASGSHSOCS3DSC2DSG1DSG2DSG4TCF4ALG12MLC1
Genes (45): ABCC9, ACTG1, ADAMTS13, ALDH4A1, ALG12, ASPSCR1, BAAT, BCHE, CACNA1C, CD36, CEL, CHAT, COL5A1, COLQ, DBH, DLC1, DSC2, DSG1, DSG2, DSG4, EGLN1, ERCC6, FSCN2, GAA, GNPAT, GP9, GYS2, KCNA1, KCNJ8, LDHB, LITAF, MLC1, MRTO4, OAT, PAX7, PRSS1, RHO, SACS, SGCG, SGSH, SHH, SOCS3, SPINK5, SURF1, TCF4
